Paper: PMC5127148
Gene lists read by software from the paper's tables and supplementary files (Rummagene). Names were converted to human gene symbols, whatever the organism studied; row order is not kept.

Column: 1415-4757-gmb-1678-4685-GMB-2015-0295.nxml--Gene
Caption: significant (p < 0.05) Breed x Period interaction and Period factor based on ANOVA. **Table 5**  P-values for two-period comparisons in commercial and Piau pigs. The ANOVA results (F-test) for these genes showed a significant Breed x Period interaction21d x 40d aCSRP3LEF1MRASMYOG
Genes (16): ACTB, CHD8, CSRP3, EID2B, GAPDH, HIF1AN, HPRT1, IKBKB, LEF1, MAP2K1, MRAS, MYOG, RBM24, RSPO3, SOX7, SUFU

Column: 1415-4757-gmb-1678-4685-GMB-2015-0295.nxml--Unnamed_0
Genes (13): CHD8, CSRP3, EID2B, HIF1AN, IKBKB, LEF1, MAP2K1, MRAS, MYOG, RBM24, RSPO3, SOX7, SUFU
